Source: Rummagene, which extracts columns of genes from supplementary tables. Genes are given as human symbols even where the study used another organism, and not in the table's order.

Genes (135): ABCC11, ABCC12, ABCC6, AGAP2, ANKRD30B, APOD, ARHGEF40, ARVCF, BBS10, BCAS4, C1QTNF3, C1orf162, C8orf82, CACNA1D, CAPN13, CASKIN1, CATSPERB, CCDC188, CCN4, CCNO, CDKN1C, CEACAM6, CES3, CKMT1A, CLCA2, CMBL, CMTM8, COPZ2, CRYGN, CST6, CSTPP1, CX3CR1, CXCL17, CYP24A1, CYP4F22, CYP4X1, DACH1, DCST1, DIAPH3, ENC1, ENPP1, FAM110C, FGFR4, FMO5, FOXA1, GATM, GDF10, GLYATL1, GRAMD2A, GSTO2, HGF, HHAT, HLA-DRB1, HOXC11, HSPB2, ICMT, IGF2, INSYN1, ITGBL1, ITIH6, KCNN4, KLHDC7A, LEPR, LIF, LIPH, LONRF2, LY6G5C, LY6K, MACROD2, MMAA, MMP10, MNX1, MPV17L, MRPS23, MXD1, NACAD, NBAS, NEFH, NEK5, NF1, NSUN7, OR52E8, OSR1, PCDHA4, PCDHB2, PEDS1, PIEZO2, PIGR, PIP, PLCD1, PRDM10, PRR36, PTCD2, RANBP3L, REEP1, REEP6, RGS6, RNF148, RNF157, RPS6KL1, S100A7, S100P, SACK1A, SBSPON, SCAND3, SCN9A, SERHL2, SLC25A34, SLC26A2, SMIM1, SMIM10L2A, SOWAHB, SOX11, SPDEF, SPDYC, SPG11, STAG3, SUSD2, SUSD5, SVEP1, SYNDIG1, TAS2R19, THBD, THRSP, TMEM130, TMEM225B, TRIM2, TTLL9, UBQLNL, VWA2, XDH, YIPF1, YPEL1, ZNF235, ZNF334
Column: 41598_2025_28439_MOESM2_ESM.docx-1-Up-regulated_genes_in_high_TB_CAFs

Genes (12): APOL5, CYP11B2, CYP4A11, FOXG1, KCNV1, MRGPRX2, MS4A8, OCA2, PRDM7, SLITRK2, SPIB, STAR
Column: 41598_2025_28439_MOESM2_ESM.docx-2-Down-regulated_genes_in_high_TB_CAFs

Genes (45): ABCC3, AMZ1, ANKRD30B, APMAP, BICRA, CDKN1C, CLEC4F, CLTCL1, CRLF1, CST6, DMKN, F12, GAPT, GPRC5B, GSTM3, GUCY2D, HOXA2, HOXA5, IL2RA, KCNB1, KLK5, LDAH, LGALS7B, LIF, MAGI3, MMACHC, PRSS33, RIMKLA, SACK1A, SDSL, SERAC1, SLC14A1, SLC26A2, SLC2A5, SPDYC, SPINK5, SRD5A2, SYBU, SYCP2L, TLN2, UCN, ZFP42, ZNF235, ZNF560, ZNF714
Column: 41598_2025_28439_MOESM2_ESM.docx-3-Up-regulated_genes_in_FAP_pos_CAFs

Paper: PMC12749643
